Paper: PMC6436423
Gene lists read by software from the paper's tables and supplementary files (Rummagene). Names were converted to human gene symbols, whatever the organism studied; row order is not kept.

Column: Table_1.docx-0-Name
Caption: CD159c (NKG2C), CD314 (NKG2D), IFN-γ, and TNF-α. Detailed information of antibody is shown in **Supplementary Table 1**  Antibody list  Click here for additional data file
Genes (9): CD19, LAMP1, NCAM1, CD4, CD27, B3GAT1, CD14, CD8A, SELL
